Paper: PMC8024605
Source: Rummagene, which extracts columns of genes from supplementary tables. Genes are given as human symbols even where the study used another organism, and not in the table's order.

Column: main.nxml--Std_Run
Caption: take place. The over lay plot Criteria for optimization of nanoparticles shown in following **Table 2**  Summary of experimental designA: Chitosan (gm)F1F2F3F4F5F6F7F8F9
Genes (7): ATP5PF, F2, F3, F5, F7, F8, F9
